Paper: PMC10877898
Source: Rummagene, which extracts columns of genes from supplementary tables. Genes are given as human symbols even where the study used another organism, and not in the table's order.

Column: 12864_2024_10097_MOESM2_ESM.xlsx-Table_S8-Unnamed_16
Genes (369): AACS, ABHD17C, ACER2, ACOX3, ACRBP, ACTA2, ADGRA1, AFAP1, AGMO, AGPAT4, AGPAT5, AHCYL1, AKIRIN2, AMPD3, ANAPC15, ANGPT1, ANKS1A, ANTKMT, AP3B1, APC, API5, ARHGAP1, ARHGAP18, ARL4C, ARRDC5, ASMT, ASPH, ATP1A1, ATP6V1C1, BACE2, BCL6, BDKRB1, BDKRB2, BEND7, BMP4, BMPER, BRD4, BRINP1, BZW2, C7, CALB1, CAMK4, CAPN2, CBFB, CCDC3, CCDC50, CCN1, CD109, CD164, CD38, CD40LG, CD93, CDC7, CELF2, CEP78, CHD1, CNGA2, CNOT2, CNTNAP5, COL21A1, COL3A1, CORIN, CPE, CPEB2, CPSF1, CROT, CSRNP1, CXCR4, CYRIB, DAZL, DCLK1, DHRS12, DHRSX, DIPK2A, DMD, DMRT2, DNAJC15, DNAJC9, DNM1L, DOCK2, DRD3, DSEL, DTNBP1, DYNC1LI1, DYRK2, EDA, ELFN1, ENO4, EPHA3, EPHA5, EPHA7, EPS8, ERMARD, ETNPPL, FAM114A2, FAM149B1, FAM169A, FAM180B, FAM181A, FAM78A, FARP2, FAT2, FAT3, FBLN2, FBXL13, FGF9, FHL1, FLT4, FOXO6, FRG1, FRMPD3, GABBR2, GABRG2, GADL1, GALNT18, GCNT1, GGH, GK5, GLDN, GLI2, GNA12, GNAL, GOLPH3, GPC4, GPC6, GPR137B, GPR155, GRAP2, GRB10, GRIPAP1, GRPR, GRSF1, GSDME, HAS2, HIF1A, HYDIN, IGF2BP3, IL11RA, IP6K3, IQCB1, IQSEC1, ISL2, IYD, KATNIP, KCNC2, KCND2, KCNE2, KCNG1, KCNG2, KCNH6, KCNH7, KCNIP4, KCNT2, KCNV1, KL, KLF4, KLF9, KLHL25, KLHL4, LAMA5, LAPTM5, LCA5, LIF, LIPC, LNX1, LOXHD1, LPL, LRATD1, LRMDA, LRRN3, LSM6, LYPLAL1, LYSMD4, MAMDC2, MANBA, MANEA, MAP1B, MAPRE2, MAST4, MC5R, MDFIC, ME1, MEF2A, MGST1, MICAL3, MIDN, MLYCD, MMD, MPC2, MRPL3, MRPL52, MTDH, MTMR14, MYH15, MYMK, MYO3B, NAA80, NAMPT, NAP1L1, NCAM2, NCF2, NCK2, NCOA6, NDUFA9, NEK5, NETO1, NKAIN2, NKAIN3, NLGN4X, NOC3L, NOCT, NPDC1, NQO2, NRXN3, NSD1, NUP35, NUP42, NXPH4, OCA2, ODC1, OPCML, OSR1, OXNAD1, P2RX5, P2RY12, PASD1, PAWR, PAX7, PCDH11X, PCDH7, PDE3A, PDE9A, PDGFRL, PEX2, PFKFB3, PHF21B, PHKA2, PHYKPL, PLEKHG7, PLPP1, PLPP4, PLPPR1, PLXNC1, POGLUT3, PPP1R12A, PPP1R17, PPP4R2, PREX1, PRKN, PROSER2, PRR5, PTHLH, PTN, PTPRT, PTPRU, PXYLP1, QRSL1, RAB38, RAD21, RALGAPB, RALY, RAP1GAP2, RASD2, RASGRF1, REL, RELN, RFC3, RFT1, RGS6, RGS9, RNF217, ROR1, RORA, RORB, RPRML, RSPH9, RTN4, RTN4R, RYK, SAP30L, SECISBP2, SELENON, SEMA3D, SEMA3E, SEMA6A, SEPHS1, SERINC2, SESN1, SESTD1, SETD5, SHANK2, SHOX, SHROOM2, SIGMAR1, SIM1, SIN3B, SLC10A7, SLC25A51, SLC28A3, SLC38A11, SLC7A6OS, SLC8A3, SMAD4, SMAD6, SMARCD1, SMARCD2, SNTB1, SORCS1, SORCS3, SOX1, SOX21, SPACA1, SPDEF, SPHKAP, SPON1, SPTBN1, SRBD1, SRPX, SRRM4, SRSF5, ST8SIA4, STAB2, STK32B, SVIL, SYT2, TBC1D32, TBC1D4, TBC1D5, TBC1D7, TBCEL, TEC, TENM1, TET2, THUMPD1, TIMP4, TJP1, TLE1, TLE3, TLL1, TMEM115, TMEM171, TMEM183A, TMEM98, TMTC1, TMTC2, TPO, TRAF3IP2, TRAPPC9, TRHR, TRIM2, TRMT44, TRPV4, TSPAN5, TTC38, UBN1, UBXN6, UGT8, USP3, UTP25, VMA21, VSIR, WAC, WHR1, WNT2, WNT3, ZBTB16, ZBTB18, ZNF469, ZRANB3

Column: 12864_2024_10097_MOESM2_ESM.xlsx-Table_S9-Table_S9_The_unique_DEGs_in_the_SD28_vs_LD7_comparison
Genes (47): ADAMTS20, AGRP, ALS2CL, ARID5A, ARSA, AS3MT, CAPN3, CAPZA3, CFAP119, CGA, CIART, CNKSR1, DNAH10, DOK7, DRD3, DSP, DYTN, EFCAB6, EHF, ELOVL5, FBXO47, FGFR4, FMOD, FOXG1, GYPC, HPD, HPX, HRH1, HSPB2, ILDR1, INCENP, LIM2, LRRC43, PAMR1, PER2, PER3, PITX3, PTGFR, RAX, SLC6A4, SLN, STMND1, SYNPO2, TBX20, TCEANC, TTC29, UCN3

Column: 12864_2024_10097_MOESM2_ESM.xlsx-Table_S10-Table_S10_The_unique_DEGs_in_the_SD28_vs_LD28_comparison
Genes (82): ACAN, ACE2, ASCL1, ATP13A4, BMP15, CA7, CCK, CD40LG, CDHR1, CDKN2B, CFTR, CHODL, CLCN2, CLDN19, CLEC19A, CLEC3A, COL1A1, COL6A6, CPN1, CRH, CSRNP1, DHH, DNAJA1, DNTT, ELF3, EMILIN3, ERICH6B, EXPH5, FGF16, FRMPD1, GASK1A, GCM2, GDA, GREB1, HAPLN3, HMMR, HSPA2, HSPB9, ITGA11, KCNA10, KRTCAP3, MATN4, MLIP, MPZ, MYO1H, NECAB2, NPW, NPY, P2RY4, PGR, PHKA1, PMP22, PPDPFL, PSCA, RASD2, RDH10, RFX6, RGR, RLBP1, RSKR, RXFP3, RXRG, S100A1, S100Z, SCNN1B, SHROOM1, SLA2, SLC18A3, SLC25A48, SLC30A2, SLC5A1, SMPX, SPP1, STC2, TDO2, TESC, THBS4, TMPRSS3, TOR4A, TRPM6, ZP1, ZP4

Column: 12864_2024_10097_MOESM2_ESM.xlsx-Table_S11-Table_S11_The_Common_DEGs_between_two_comparison_SD28_vs_LD7_and_SD28_vs_LD28
Genes (19): C1QTNF3, CRYBB2, DIO2, DIO3, EDAR, ETNPPL, GHRH, GPR20, KAZALD1, KLF9, NMU, OTOGL, SBSPON, SLC16A2, SLC2A9, SOD3, TRPA1, TSHB, USH1G
